Source: Rummagene, which extracts columns of genes from supplementary tables. Genes are given as human symbols even where the study used another organism, and not in the table's order.

Genes (32): METTL16 METTL5 METTL6 NOP2 VIRMA RPUSD3 WTAP FTSJ3 NOP58 NSUN2 IGF2BP1 YTHDF1 LRPPRC YTHDF2 FTO METTL1 ZC3H13 ALYREF NSUN5 WDR4 DKC1 IGF2BP3 METTL3 YBX1 METTL14 ALKBH5 NSUN7 TARBP1 HNRNPA2B1 PUS1 ALKBH3 SAMD4B
Column: 12967_2025_Article_7026.nxml-Table_1-Molecular_factor

Paper: PMC12486860
